Paper: PMC6081222
Gene lists read by software from the paper's tables and supplementary files (Rummagene). Names were converted to human gene symbols, whatever the organism studied; row order is not kept.

Column: MGG3-6-555-s002.docx-0-Name
Caption: mouse were selected from the literature and the complete list is available in Table **S1**  Click here for additional data file
Genes (49): AGK, BFSP1, BFSP2, CHMP4B, COL4A1, CRYAA, CRYAB, CRYBA1, CRYBA4, CRYBB1, CRYBB2, CRYBB3, CRYGA, CRYGB, CRYGC, CRYGD, CRYGS, EFNA5, EPHA2, EYA1, FOXE3, FTL, FYCO1, GALE, GALK1, GCNT2, GJA1, GJA3, GJA8, HSF4, LIM2, MAF, MIP, NHS, NRCAM, NSDHL, PAX6, PCBD1, PITX2, PITX3, SIX5, SORD, SOX1, SOX2, SPARC, TDRD7, TMEM114, VIM, VSX2
